Paper: PMC12092251
Source: Rummagene, which extracts columns of genes from supplementary tables. Genes are given as human symbols even where the study used another organism, and not in the table's order.

Column: 41591_2025_3563_MOESM2_ESM.xlsx-Table_S18-Unnamed_11
Genes (1351): LSP1, FURIN, ADGRE2, CD8A, ADIPOQ, DTD1, CPLX1, KPNA6, DNASE1L2, MOB1B, PDE11A, PTN, CSNK1G2, ATOX1, CLMP, CTSB, SPI1, C1orf116, PIP4K2B, VIM, CFP, TFF2, ARHGAP6, FOLR1, LRP1, COL13A1, MANF, PKM, REXO2, GSK3A, THBS3, SH2B3, UBE2K, TMED9, ANGPTL3, VPS25, TBCA, OSBPL11, PRDX6, SHARPIN, NHERF1, CES3, ACP3, SH3GL3, SET, LTB4R, FAH, EHD2, VEGFA, CLIC1, INIP, CNTN5, H3C1, ANXA2, TMED10, BRAF, LMOD1, PLA2G2A, VEGFD, INA, PTK2B, EEF1D, GRHPR, AK1, KLB, OXSM, VASP, FMR1, PMM2, SRSF6, APOH, CLINT1, IGF2R, OLA1, CCL16, PGRMC2, EIF4B, BTN3A3, ACBD6, MXRA8, TMOD2, CD59, ERN1, FAF2, UBE2V1, APBB1IP, CD320, IGFBP2, RRAD, CCNYL1, VMA22, CXCL12, EIF1B, LILRB2, BAD, BCAN, ADAMTS13, DYNLL2, CAMP, HS3ST5, PGP, MMP1, DEFB113, ZYX, REG4, PTGR3, NR1H2, HSPA1A, AGO1, VAV3, SUGT1, SFRP5, STAT3, SLC26A7, EPHA8, TBXAS1, FKBP1A, CILP2, APLP2, ADH5, IL15RA, VWA2, JAG1, MYOM3, H1-2, CDCP1, DNAJC5B, IRF6, SLIT2, PMVK, THBS2, CNN1, MFAP4, FASLG, HLA-DQA2, MMP12, SNX4, PSMB1, UBC, AASDHPPT, MFAP2, IGLON5, RAD51D, ANGPTL4, CAPS, PPIF, HMGCS1, TPST2, BAMBI, PURB, CTBP1, VAV1, SORCS1, CCN5, MMAB, SLC30A5, CST4, ACSF2, MAGEA3, FKBP4, GPNMB, CCL3, PTGDS, TIMM8A, SPINK7, SNAP29, KIR3DL1, METAP1, PGLYRP3, LHB, SHBG, HEXIM1, PRPSAP2, HARS1, CHRDL1, TCF4, WFDC1, MUSTN1, CBFB, PCDHAC1, TBL2, PLAT, F10, SAA1, TNFRSF4, F8, DCN, ADAMTS5, C2CD2L, COL5A1, CATIP, GEM, KLK10, DLL1, UBE2F, CREB3L4, CCL11, PLAUR, KIAA1549L, CEMIP2, FSTL4, IGFBP5, ARF5, B3GALT5, CDC42, CHMP2B, CRTAC1, TRIM72, BAG1, LMAN2L, SERPINA3, ARL8B, CR2, TBCB, CFL2, DDR2, CACYBP, MRPL21, ZNF41, CXCL11, DARS1, CD72, HADH, EPHA7, ITIH3, PSD2, CXCL9, GREM2, GREM1, PPFIA1, CCL14, TIMP1, ADAMTSL1, VPS9D1, CYB5D2, H2AZ1, CLEC3B, SNTB1, PGM5, DNAJB9, NOTCH3, RAB21, STOML1, IRAK4, COMT, RPS6KB1, FBXL5, IGDCC4, RNASE6, CLEC1B, POLR2K, CXCL8, SPHK1, CAPG, IDH1, LIPG, NLGN1, S100A16, CCDC80, TRABD, SF3B4, UBASH3B, STX1A, PNP, HGF, AOC2, SPCS1, SPINT1, RHOC, DEFA5, APOA1, AMIGO1, CUL3, FCN2, CRIP2, GFRA1, PLEKHF2, NADK, PRKN, EIF4G2, MPZ, RAB3D, PDLIM3, PDCD6IP, MYCBP, MSR1, ANXA7, RBP7, GCDH, SPON1, CASP3, SELENOM, OMD, RNASE1, PPP1R1A, LRRC59, TALDO1, BOLA3, AIF1L, MTSS2, ITLN1, FZD1, IVD, EFNA2, KRT20, YARS1, EGF, RSPO1, ARHGEF10, SMAD3, NXPH2, MDH1, NTN1, SAMM50, VTN, PRPS1, USP14, PGD, FSCN1, GDF15, TFPI, PARVA, ABRAXAS2, MYOM2, NAP1L4, BCAT2, EPHA2, GKN2, NPW, HSPA5, STC1, NFASC, NMB, NEO1, CRLF1, CNOT9, EFNA4, KAT2A, VIL1, H2BC26, EFNA3, MLN, EFNA1, CS, PML, EIF1AY, EPHA6, LRP10, H2BC21, MAP4K5, NHEJ1, HNMT, FEV, PARP11, ADH7, PAK4, PPP4R3A, EIF1, SHD, CST3, SAR1B, LYN, IGFBP6, CPNE1, IAPP, TEAD4, METRNL, CRP, BTN3A2, RAC1, TMPO, OGN, FGF16, RHOA, POGLUT1, CRIP1, ADH6, TIMM50, C1QTNF3, PDE5A, IST1, PEAR1, MCL1, AIP, TNFAIP8, TREML2, CDH3, ILF3, TREM2, CBR1, PLXNA1, MANBA, CAPN2, SKP1, YWHAZ, CSK, GOT2, DCUN1D1, SIRAL2, S100A12, RPS6KA3, RAB13, PPA2, SNRPA1, ASGR1, YWHAB, DNAJB14, CSTB, TPPP3, TTC1, BPNT1, EMC4, LEFTY2, ANXA4, TF, RORB, FETUB, DUSP28, PDAP1, WFDC3, CNOT1, CADM1, ACOT13, CYTH3, ZFAND1, VIP, FOXO3, RSPO4, C1orf56, RAB11A, UBE3A, EFNB3, PSG3, RALA, TBC1D5, H2AC1, TTL, HS6ST3, FZD2, C8G, FCHSD1, CRIM1, TREM1, GNPTG, TRIP10, GP5, APOBEC2, GDI2, NPPB, CRABP2, NRXN3, REG1A, SOX10, FTL, FAS, VSIG4, S100A9, CHN1, SUMO2, GCHFR, DIABLO, RSPO2, PRDM4, NDRG3, YAP1, MMP7, NAALAD2, ISOC1, ACTN1, PTEN, FABP1, TPI1, PAWR, PDXP, KLRG2, SYTL4, FUT5, CLIC2, CNTN2, DYNC1LI2, MAPRE2, PDE4C, TREML1, MYBPC1, WFDC2, SLPI, GALNS, RANBP3, SCG3, CDH1, FAM20C, NMS, MAPRE1, CACNA2D3, CA6, DDX6, PURA, SOD3, PENK, RPS20, TFF1, NAP1L1, SNTA1, GRB10, PUF60, EFEMP1, EPHB2, PCBP1, ANXA11, ARL11, DNM1, COCH, KPNB1, ALDH1A1, EGFR, LANCL1, C6orf89, F11R, SEZ6L2, ADAMTS4, FYN, IGF1, RBM23, GIMD1, CD93, PGLS, SNX3, CST2, RTN4IP1, CST5, TRIM3, LAG3, GUK1, GAS1, SPOCK3, CHST4, HEXIM2, KLK14, IL16, PPT1, PCDHGA10, DIRAS3, MAPK10, PPIL1, CHAC2, ROR2, CST1, KRT1, PTP4A3, SULT1A3, PHEX, RTN4RL1, MCAM, CD55, SPOCK1, GLCE, GBP2, SEMA6B, DNM2, IL22RA2, ACADSB, MSMP, THAP4, PTPN11, PAPSS1, ENPP5, FABP4, PTPN4, AGRP, LDLRAP1, INPP4A, MCF2L, SNUPN, IGSF3, AGFG1, FGF7, FRZB, IL21R, CHST11, GNAI1, RAB31, ZBP1, OTC, GAP43, MAPK14, EHD4, MFAP3L, COL28A1, LRRC32, CST6, PARK7, PDK1, TNFSF15, AHSG, RGMA, GM2A, HDHD2, RPE, TTN, CYCS, MAPKAPK2, MSMB, GPD1, ACAT2, DSTN, PPP1R14A, GBA1, GDA, RALB, FKBP6, SLAMF1, RAB43, MEP1A, MYG1, CHGA, NMRK1, COL6A3, MZF1, HYAL1, ANGPT2, CES1, IDI2, MAX, EVI2A, PSMG3, CHST15, TRA2B, CELF2, AKT3, GPHN, LPO, IL18BP, FLT3LG, TMEM106A, FER, CGB3, AIMP1, UXS1, NT5M, ARRB1, NDE1, ADGRE5, HSP90AA1, GBP1, GNLY, ACE2, RAB6B, DLX3, CPVL, NTM, ANOS1, ZRANB1, UCN3, STIM1, HAVCR1, SH3BGRL2, LGALS9, EGFL6, CENPW, TRIML1, MDH2, CHFR, GP6, CD248, SSMEM1, TNFRSF11B, KLKB1, CNP, TAGLN, KLHL41, GABARAP, LAYN, FN3K, CPT1B, ASB9, MUSK, PHYH, JAM2, TNXB, EWSR1, TPSB2, MTHFD2L, SIGLEC7, KYAT3, RHOB, SMAD2, SERPINB5, AKR7A2, MTHFSD, OBP2B, ERO1B, PRKCD, LST1, NAPA, LYZ, PRSS2, LGALSL, GPN1, HAMP, KLK3, CCL8, SYT11, C7, TOLLIP, FAHD1, LACRT, TK2, RGS10, RCN3, LRFN4, DUSP29, SHMT1, TNFRSF1A, IL13RA1, ARL5B, MASP1, S100A2, NCK2, RET, STK24, NDUFAF5, NR2C2AP, GOLM1, PGRMC1, COMMD9, MYL3, PLEK, MAP2K2, KNG1, RFX5, SERPINB1, PSG4, CTSC, CDON, C3, TMOD3, DBNDD1, MXRA7, NTN4, GLA, AREG, MAPKAPK5, CD74, HEXB, MVD, CLIC5, EIF2S1, KCNIP3, TARS1, PCOLCE, ICOSLG, IRF3, SRC, MYL11, DLK1, PDIA5, PCDHGA1, FAM177A1, PCDHAC2, IL20, PZP, NOTCH1, TNFAIP3, DERL1, BTK, DPT, SDCBP2, TTC9B, JPH3, TFF3, HSP90AB1, B9D2, NNMT, STAT6, UNC5B, FGFBP3, PPIA, GABARAPL1, POSTN, RAC3, SEMA4G, MYL7, NBL1, CROT, RAB5C, GUCA2B, ODC1, CSRP3, LMAN2, AP4M1, CHST12, NAIF1, SOD2, AKT1, APOC1, CCL23, ADGRG1, VCP, DDR1, IRAG1, INHBA, DRG1, ARL8A, SCARA5, A2M, INHA, DCT, IFI16, RAB11FIP3, PRPS2, GC, KLK7, PRXL2A, FTH1, NPLOC4, NAGPA, CALD1, FHIT, IL18, SMAP1, CCL21, ARHGEF1, ITGA5, TNFRSF13C, CDKN2D, TXNL4B, CHI3L1, POR, GP1BA, RBM17, HTRA1, CD46, LRFN2, ENAH, HPRT1, EPOR, PCK2, SELENOW, RAB5B, SCP2D1, BCAM, CHRDL2, SERPINA11, SGTA, CSTPP1, DNAJC16, ALB, ARHGDIB, SMAD1, PSAPL1, RARRES2, TPPP2, PLG, CAB39, THBS4, PIN1, SFRP4, ALDOB, SERPINB13, IL1R2, MTHFD2, FSTL3, UBE2I, C14orf180, TEC, ENSA, C5, CTHRC1, XPO5, CHST9, NXT1, SARS1, CD5L, NRP2, RAB1B, FABP3, SECTM1, SYK, MLEC, GPC6, DPP7, EBAG9, SELPLG, KLRC3, CCT7, GLUD1, PKN1, PPP1CC, PRKCB, C1QL1, UBE2N, MRC1, NECTIN1, UNC45A, ASIP, B2M, LGALS3, H2BC12, SH3GL2, RNPEP, HGS, IL23R, BGN, DLG3, PCSK9, PLCD1, PPP2R1A, CDNF, NT5DC3, CNDP1, TFAM, DNAJB12, MRE11, UMOD, RCAN2, TACO1, IBSP, CFHR1, ADA2, TMA16, ERBB3, SERPINF2, ALDOC, NR3C2, RDH12, DPYSL3, QDPR, HGD, ITIH1, MDK, FGF10, NAPG, NEK7, POFUT3, SELENOF, PDPK1, RPL11, RDX, MZB1, CSAG1, SPG21, PTP4A1, HPX, ACAN, ASPN, HABP2, KARS1, FGG, VCAM1, GCLM, USP8, CCT5, FOXM1, PCLAF, TSG101, HIPK3, OLR1, GLO1, CXCL13, DSG4, FCAMR, MATN4, ATG5, DKK3, FAM151A, H2AC25, DARS2, GIMAP4, INPP5B, PYCARD, CHIT1, ARHGAP45, MAP1LC3B2, FZD7, SEMA3E, IL19, UNC5C, APOL1, PTHLH, TIMP4, SORD, NPTXR, MARCO, C1RL, MED11, SFTPD, NCKIPSD, SEMA4B, FGF6, CBL, BTD, SPINK14, RBFOX2, ENTPD1, PLEKHA7, NDST1, G6PD, NTAQ1, FKBP2, IL17RC, DSC2, EZR, RP9, MMP17, KIR2DS2, IKBKG, DOK1, CRKL, PPP1R10, NPFF, DTYMK, PSMD6, ERP29, ITIH5, PROC, PKP2, PAFAH2, GET3, SOST, CDK16, MAPRE3, COXFA4L3, S100A11, LMNB2, MSTN, DCLK1, RRM2, PLXDC2, NEFL, TGFB1, DNAJB1, PGA4, AMPD2, RBL2, TMEM190, MNDA, AMMECR1L, HSPA1B, GHR, CREBBP, SMOC1, ENTPD5, NEGR1, INHBB, PTPRJ, ARF4, TKT, PPY, ACTN2, BIN2, EPHA4, ADM, VIT, CPTP, PDIA6, COX5A, LCAT, PPARA, PNKP, PDRG1, SERPINC1, COL10A1, GRB2, DCBLD1, PCYOX1, RAB32, PIP, PCDH10, CRAT, ECI1, SFRP1, TUFT1, EPHA10, EPS8L2, ANP32B, ST3GAL6, ROR1, KDR, HSPB6, TPST1, C4BPA, H2AC11, TNNT2, TNC, CXCL10, AHCYL1, RNF114, SNX8, MYL6B, COL9A3, KIF23, CHGB, PKD2, NME2, EIF3J, PDIA3, ESD, CFD, NIT2, CPLX2, BLVRA, DSG2, HSPE1, ACY1, MLYCD, COL18A1, DOK2, VEPH1, S100A6, BCHE, ASMTL, PGAM1, CPA2, PSPC1, CYP2C19, ALDOA, VPS4A, PIN4, PCDHGA12, CST8, SERPINA1, CA3, F9, DCTN2, WNK3, L1CAM, TNR, MAN1A2, SH3BGRL3, FGL1, CGB2, SEMA7A, UBXN4, RNASE4, RAB7A, MTIF3, SVEP1, DBNL, RBBP5, S100A13, POGLUT3, CSRP1, PPID, TRIO, CA10, SCARF2, MEMO1, YWHAG, MICU2, PIP4K2A, CLIC4, DPEP2, TNFSF13B, PGAM2, CDKN1A, HDHD3, CTDSP1, LIFR, INHBC, H6PD, ARL6IP5, FCGR2B, TPSAB1, GFRAL, CBLN4, HTR2A, GPT, ECI2, RSPO3, CD48, LGR5, NT5C2, C1orf198, SERPINA6, GLDN, SEC13, GDF10, NRGN, DKK4, MPL, AGA, C6orf58, LUM, GHRL, NDUFB11, YBX1, LTA4H, SRSF7, FZD8, LRRC15, PRKCQ, DKK2, KLC1, KIRREL1, PPP4C, DCTPP1, HMGCS2, ART3, SAR1A, MTAP, VAMP7, RELT, HTN3, SFTPB, C11orf68, STAMBP, REG1B, QPCTL, ACAT1, GAB1, GFER, PCSK2, GPC5, NPDC1, VTA1, ATP1B1, ACADM, DIXDC1, TLNRD1, PLS3, TRDMT1, PPCS, HSD17B10, HJV, ANGPTL1, GLRX3, EFNA5, CHMP2A, CLSTN3, CASS4, AGAP2, NPPA, MRPL14, F2, SPON2, STIP1, CSDE1, TNFRSF1B, HSP90B1, TGM3, RAC2, SPP1, UBE2V2, GSTK1, NUDT2, HAVCR2, BMP1, BOC, DLX4, LRP11, SBDS, RNF215, GMPS, NHLRC2, VWC2, TPRKB, DMKN, RAB5A, PTPRR, NUDT16L1, RPL30, PLXNB2, ATXN3, RAB3C, JMJD6, NTRK3, BET1L, IGFBP3, FKBP3, CDSN, PLD3, ANXA1, ATF6, LTBP4, DEFB121, PXDN, OIT3, CD69, CD163, PPIC, SUMF2, KIT, PRKCI, MDGA2, TBC1D13, PSMD10, CFL1, THSD1, BIRC3, DAPP1, NRBF2, UROD, EIF4E, SCGB1D2, COMP, FOLR2, B3GAT1, PCDH9, ACAA1, AIDA, GCG, CHCHD10, C9, CTSV, SHC1, CLTA, COL3A1, FLRT2, ADPGK, AP1B1, PRL, PFN1, PPP1R3B, OPCML, GRK2, ARHGEF25, MPIG6B, ERLEC1, CD5, ASL, FASN, OGFR, NPTN, TAFA4, COA7, ESM1, IGFALS, CCL18, KHSRP, L3MBTL2, WWP1, CCL7, FAM3D, OVCA2, IGFLR1, FAM20A, ARF1, SELL, EDA2R, ABHD10, SPART, TCN1, CCL15, PA2G4, REG3A, UBL4A, PPP3R1, CCDC126, CYP3A4, YWHAH, TNFRSF19

Column: 41591_2025_3563_MOESM2_ESM.xlsx-Table_S19-Table_S19_Associations_of_social_disadvantage_with_14_proteins_A_and_hallmark-specific_ARDs_B_in_the_Whitehall_study
Genes (15): CRP, HSPA1B, CFHR1, SUMF2, HSPA1A, CS, CCL16, S100A12, GCHFR, DNAJB9, BGN, FURIN, F2, S100A9, FABP3

Column: 41591_2025_3563_MOESM2_ESM.xlsx-Table_S20-Table_S20_Associations_of_social_disadvantage_with_all-cause_mortality_in_the_Whitehall_study; 41591_2025_3563_MOESM2_ESM.xlsx-Table_S21-Unnamed_2; 41591_2025_3563_MOESM2_ESM.xlsx-Table_S22-Unnamed_2; 41591_2025_3563_MOESM2_ESM.xlsx-Table_S22-Unnamed_12; 41591_2025_3563_MOESM2_ESM.xlsx-Table_S23-Unnamed_1; and 7 more
Genes (14): S100A9, GCHFR, HSPA1B, CFHR1, SUMF2, BGN, S100A12, FURIN, F2, HSPA1A, DNAJB9, FABP3, CRP, CCL16

Column: 41591_2025_3563_MOESM2_ESM.xlsx-Table_S29-Table_S29_Associations_of_social_disadvantage_with_age-related_proteins_and_mortality_in_middle-aged_ARIC_participants; 41591_2025_3563_MOESM2_ESM.xlsx-Table_S30-Table_S30_Associations_of_social_disadvantage_with_age-related_proteins_and_mortality_in_older_ARIC_participants; 41591_2025_3563_MOESM5_ESM.xlsx-FIG4C-Unnamed_1; 41591_2025_3563_MOESM5_ESM.xlsx-FIG4D-Unnamed_2
Genes (11): FABP3, SUMF2, FURIN, HSPA1A, S100A9, CRP, CCL16, S100A12, F2, HSPA1B, DNAJB9
